Gene lists read by software from the paper's tables and supplementary files (Rummagene). Names were converted to human gene symbols, whatever the organism studied; row order is not kept.

Genes (5): AEBP1, GAPDH, IGFBP2, LPAR3, SPOCK1
Column: 41467_2018_5966_MOESM9_ESM.xlsx-Primers_used_for_RT-qPCR-Supplementary_Data_6_Primers_used_for_qPCR
Caption: Supplementary Data 6

Genes (855): AARD, ABAT, ABCA1, ABCB1, ABCB4, ABCC4, ABCD2, ABCG4, ABLIM1, ABTB3, ACSBG1, ACSL6, ACTN2, ACTRT3, ADA, ADAM11, ADAM19, ADAMTS14, ADAMTS2, ADAMTS3, ADAMTS7, ADCY2, ADGRA2, ADGRB2, ADGRB3, ADGRE2, ADGRL2, ADGRV1, ADM2, AEBP1, AFF2, AGMAT, AGT, AIF1L, ALDH1L1, ALS2CL, ALX4, AMMECR1, ANGPTL2, ANGPTL7, ANKRD29, ANKRD33B, ANKRD49, ANO4, ANTXR2, AP1G2, APOBEC3C, APOBEC3F, APOBEC3G, APOC1, APOD, APOL6, AR, ARAP3, ARHGAP23, ARHGAP24, ARHGAP27, ARHGEF16, ARHGEF25, ARHGEF35, ARHGEF4, ARHGEF6, ARK2C, ARMCX1, ARMCX2, ARMCX4, ART3, ARX, ASGR1, ASIC1, ASNS, ASPHD1, ASPNAT, ASS1, ATF3, ATP13A5, ATP1A3, ATP2A3, AXIN2, AZGP1, B3GNT3, B3GNT9, B4GALNT1, B4GALNT3, BATF3, BBOF1, BCAM, BCAN, BCAT1, BCL11A, BCL11B, BCL3, BEX1, BEX2, BID, BIN1, BLK, BMERB1, BMP2, BMP7, BPIFA2, BST1, C1QL1, C1QTNF1, C1QTNF6, C1R, C1orf56, C2, C2CD2, C3orf70, C5orf47, CACHD1, CACNA1A, CACNA1C, CACNA1D, CADPS2, CALCR, CAMK2A, CAND2, CARD6, CASKIN1, CASP10, CASQ1, CASQ2, CAVIN1, CCDC169, CCL3, CD164L2, CD40, CD74, CDC42EP1, CDH1, CDH26, CDH3, CDHR1, CDHR3, CDK15, CDKL2, CDS1, CELF4, CEP112, CERS4, CES5A, CFAP58, CGREF1, CHAC1, CHGB, CHI3L2, CHRD, CHRDL1, CHRNB2, CHRNG, CHST9, CHSY3, CIROZ, CISH, CITED1, CKB, CKMT1A, CKMT1B, CLCN4, CLEC11A, CLGN, CLMN, CLSTN3, CLTCL1, CLUL1, CLYBL, CMKLR2, CMTM8, CNPY1, CNTNAP1, COG6, COL22A1, COL26A1, COL27A1, COL5A3, COL6A1, COLEC11, COPZ2, CPLANE1, CPNE7, CPT1A, CPT1C, CRACR2A, CRIM1, CRIP1, CRIP2, CSPG4, CTAG2, CTCFL, CTH, CTNND2, CTSK, CTXND1, CX3CL1, CXCL1, CXCR4, CYB561, CYBRD1, CYGB, CYP19A1, CYP24A1, CYP26B1, CYP27A1, CYP2C18, CYP2J2, CYSLTR2, DCDC2, DCLK1, DDN, DDR1, DDR2, DENND11, DENND6B, DGAT2, DHDH, DIRAS1, DKK2, DKK3, DLG4, DLK1, DLX5, DMBX1, DMC1, DMKN, DNAH10, DNAI1, DNAI4, DNAJC22, DNALI1, DNASE2B, DNM1, DOK4, DOK5, DPP6, DPY19L2, DPYD, DPYSL3, DPYSL5, DSG2, DTX3, DUSP15, DUSP9, ECHDC2, EDA, EFNB3, EGFL7, EGFR, EGR1, EGR3, EHD2, ELFN2, ELOVL4, EMCN, ENHO, ENOX1, ENPP2, ENPP3, EPHB2, ERMN, ERVMER34-1, ETFB, F8, FAAH, FABP7, FAHD2B, FAM171A1, FAM171B, FAM184A, FAS, FAT2, FBLN5, FBXO17, FBXO27, FBXO41, FCGRT, FCHO1, FGF12, FGF13, FHDC1, FHL1, FJX1, FKBP10, FKBP1B, FLT3LG, FNDC4, FOLH1, FOXN4, FOXO1, FOXP2, FREM2, FRK, FRZB, FST, FSTL5, FUT1, FUT2, FXYD1, FXYD3, GABRG3, GAGE2A, GALC, GALM, GALNT12, GALNT14, GALNT3, GARIN5A, GAS2, GAS6, GATA4, GBGT1, GBP2, GCNT1, GDF11, GDF15, GDF6, GLB1L2, GLIPR2, GLRB, GMPR, GNE, GNG2, GNG4, GP2, GPAT2, GPC3, GPC4, GPR158, GPR179, GPRASP2, GPRASP3, GPRIN3, GPSM1, GRB14, GRK3, GSTM2, GSTM3, H2AC4, H2BC9, HCN1, HCN2, HDX, HENMT1, HHIPL1, HLA-DPA1, HLA-DPB1, HLA-DRA, HLA-DRB1, HLA-DRB5, HMGB1, HOOK1, HOXA10, HOXA11, HOXA5, HOXA7, HOXB13, HOXC10, HOXC11, HOXC8, HOXD1, HOXD13, HOXD4, HPSE, HRH3, HSD17B7, HTR2C, HTRA1, IAH1, ICA1, IFIT2, IFITM2, IFITM3, IFNLR1, IGF2BP1, IGFBP5, IGFBP6, IL17B, IL18R1, IL27RA, IL2RB, IL4R, INSYN1, IQGAP2, IQSEC2, IRF5, ISM1, ITGAM, ITIH5, ITIH6, ITM2B, JAKMIP3, JAM2, JCAD, JDP2, JPH1, KCNG1, KCNH3, KCNIP3, KCNJ12, KCNJ14, KCNK6, KCNMA1, KCNN1, KCNS1, KCP, KDELR3, KIAA0040, KIAA1755, KIRREL2, KLF5, KLHL13, KLHL6, KRT79, L1CAM, L3MBTL3, L3MBTL4, LAIR1, LAMA3, LAMA5, LDHB, LEPR, LFNG, LGALS2, LGI3, LHFPL3, LHX1, LIMD2, LINGO1, LINGO2, LMO2, LMO7, LMTK3, LNX1, LOX, LPAR1, LPAR2, LPL, LRCH2, LRCOL1, LRIG1, LRP3, LRP4, LRP5, LRRC2, LRRC32, LRRC4, LRRC75A, LRRC75B, LRRC8E, LSAMP, LTBP1, LVRN, LXN, LYSMD2, MACROD2, MAGEB6, MAGEC2, MAL, MAOA, MCF2L2, MCOLN2, MCUB, MDGA2, MDK, MED12L, MESP1, MFAP2, MGAM, MLC1, MLKL, MMP11, MMP17, MMP9, MR1, MRAP2, MRC2, MRO, MRPS31, MT1F, MTARC2, MTCL3, MTHFD2, MTURN, MYADM, MYCL, MYL9, N4BP3, NAALADL2, NALCN, NALF2, NAPEPLD, NCAM1, NCAM2, NCCRP1, NDP, NDRG2, NDUFA5, NEFH, NEFL, NEGR1, NEK3, NELL2, NEU4, NEURL1B, NFATC1, NFATC4, NHERF2, NIPAL2, NIPAL4, NKAIN1, NKD1, NKX1-2, NKX2-2, NKX2-3, NKX2-5, NKX2-8, NOL4L, NOS3, NOTCH3, NPPC, NPR1, NPR2, NPTXR, NPW, NRARP, NRG3, NRP1, NRROS, NRTN, NRXN3, NT5C1A, NT5M, NTN1, NUFIP1, NUP210L, NXNL1, OAS2, OCIAD2, OLFM2, OLFML2A, OLIG2, OPLAH, OR2C3, OR5AK2, OSBP2, P2RX7, P2RY12, P2RY2, P3H3, PAK5, PALD1, PALLD, PAX6, PCDH7, PCOLCE2, PCSK6, PDE4A, PDGFB, PDK4, PDLIM1, PDLIM4, PDZD4, PECAM1, PENK, PEX39, PGAP4, PGGHG, PGM5, PHF11, PHF21B, PHGDH, PHKA1, PIK3AP1, PKDCC, PKDREJ, PLA2G4A, PLA2G4C, PLA2G7, PLA2R1, PLAC8L1, PLCB1, PLCH1, PLCL2, PLIN5, PLPP7, PLPPR4, PLSCR2, PLXNA3, PLXNA4, PLXND1, PNMA3, PNMA8A, PODXL, POLN, POU3F3, POU5F1B, PPARG, PPP1R16B, PPP4R4, PRDX2, PRELP, PREX1, PRKCA, PRKCB, PROCR, PTGES, PTK7, PTPN3, PTPRD, PTPRE, PTPRH, PTPRZ1, PWWP2B, PYGO1, PYY, RAB39B, RAB3D, RAB42, RADIL, RAG1, RAMP1, RAMP2, RAP1GAP, RARRES1, RASD2, RASGRF1, RASGRP3, RBM43, RBMS3, REEP1, RELN, RET, RETREG1, RGMA, RGPD4, RGS11, RHBDL3, RHCG, RIMS2, RIMS4, RIN2, RIPOR2, RNF157, RNF180, RNF43, RPGRIP1, RPH3A, RTBDN, RTL5, RTL8B, RTN1, RTN4RL1, RXRG, RYR1, S100A1, S1PR5, SALL2, SAMD11, SCD5, SCFD2, SCML4, SCN1B, SCN3A, SCN5A, SCUBE1, SDC1, SDC2, SDHAF4, SDK2, SEL1L3, SELENOM, SEMA3A, SEMA3C, SEMA3G, SEPTIN3, SERPINF1, SERPING1, SERPINH1, SERTM2, SESN2, SEZ6L2, SFMBT2, SH2D4A, SH3BGRL2, SHANK1, SHANK3, SHISAL1, SHROOM4, SLC10A4, SLC16A2, SLC19A3, SLC1A3, SLC22A17, SLC22A5, SLC24A3, SLC24A4, SLC26A4, SLC26A7, SLC29A4, SLC2A12, SLC2A4, SLC2A8, SLC35D2, SLC35F2, SLC35G2, SLC38A8, SLC39A11, SLC40A1, SLC44A5, SLC47A1, SLC4A11, SLC4A3, SLC4A4, SLC6A12, SLC6A13, SLC9A9, SLCO4C1, SLCO5A1, SLFN11, SLITRK2, SMARCA1, SMARCD3, SMIM3, SMOC1, SNCB, SORCS1, SOX2, SPEF2, SPIN4, SPOCK1, SPON2, SPSB4, SPTBN2, SPTBN4, SQOR, SRC, SRGAP3, SRRM3, SSPN, SSTR2, STARD8, STAT5A, STEAP2, STEAP3, STK32C, STMN3, STOX1, SULT1C2, SUSD5, SV2A, SV2B, SVEP1, SYCP2L, SYNE3, SYNPO, SYPL2, SYT12, SYT3, SYTL5, TAF12, TAF7L, TAPBPL, TBXA2R, TBXAS1, TCEA3, TCERG1L, TENM2, TFF3, TFPI, TGFB1I1, TGM2, THSD1, THSD7A, TIAM1, TLE2, TM4SF1, TM6SF1, TM6SF2, TMEM106A, TMEM132A, TMEM145, TMEM150C, TMEM151A, TMEM171, TMEM178B, TMEM255B, TMEM26, TMEM47, TMEM54, TMOD1, TMSB15B, TMTC1, TNFAIP2, TNFRSF19, TNFRSF1B, TNFRSF25, TNFSF13B, TNNI3, TNNT1, TOX3, TP53I11, TPK1, TRANK1, TRIM48, TRPC3, TRPV4, TSPAN12, TSPAN15, TSPAN5, TSPAN7, TTC28, TUB, TUBA4A, TUBB4A, TWIST2, UBA7, UCHL1, UNC13A, USP2, USPL1, VAMP8, VCAN, VSTM2L, VXN, WWC1, XKR5, XKR8, XPNPEP3, XYLT1, ZBED8L, ZC4H2, ZER1, ZFAND4, ZFHX4, ZFP3, ZHX2, ZIC2, ZIC5, ZNF141, ZNF22, ZNF239, ZNF296, ZNF30, ZNF382, ZNF439, ZNF484, ZNF521, ZNF536, ZNF570, ZNF620, ZNF69, ZP3, ZPLD1, ZSCAN23
Column: 41467_2018_5966_MOESM5_ESM.xlsx-Down_SIRT6_1-1-Supplementary_Data_2_Transcriptional_profiling_of_MAPKi_in_BRAFV600E_melanoma_cells_Downregulated_genes_in_SIRT6_KO
Caption: (control), SIRT6.2–7, and SIRT6.1-1 cells in the absence or presence of MAPKi (Supplementary Data **3**)  Supplementary Data 2

Genes (582): ABCA3, ABCC9, ABHD16B, ACAP1, ACBD4, ACCSL, ACOT12, ACP5, ACTG2, ACTN3, ACTR3C, ADAMTS18, ADAMTS5, ADGRB1, ADGRF5, ADM, ADRB3, AHNAK, AJM1, AK4, AKAP19, ALDH1A2, ALDH3B2, AMIGO2, AMOT, AMPD3, ANGPTL3, ANGPTL4, ANGPTL8, ANKRD1, ANKRD30BL, ANKRD36B, ANKRD37, ANO5, ANO7, ANO8, ANTKMT, ANXA1, AOX1, AP5B1, AQP9, ARFGEF3, ARHGAP30, ARHGDIB, ARID3A, ARL10, ATG9B, ATP10B, ATP2C2, AZU1, B3GALNT1, B3GALT1, B4GALNT4, BAAT, BAIAP2L2, BAIAP3, BANK1, BCL9L, BDNF, BEND5, BIRC3, BNIP3, BNIP3L, BRME1, BST2, BTBD10, C11orf68, C12orf71, C16orf86, C18orf32, C2orf72, C8orf58, CACNA1E, CACNA2D2, CADPS, CAMK2B, CAPN9, CARNS1, CATSPER1, CATSPERG, CATSPERQ, CBLN1, CBLN3, CBY3, CCDC120, CCDC158, CCDC183, CCL18, CCL20, CCL28, CCN1, CD177, CD200, CD28, CD34, CDC42BPG, CDH15, CDH23, CDH7, CDON, CFAP100, CFAP157, CFAP206, CFAP251, CFAP68, CFAP91, CFAP96, CFD, CFH, CHD5, CIART, CIMIP2C, CLDND2, CLSTN2, CMTM1, CNBD1, CNIH3, COL10A1, COL11A1, COL12A1, COL16A1, COL17A1, COL20A1, COL5A1, COX20, CROCC, CSF3R, CSMD1, CSRP2, CST2, CTSD, CTXN1, CXCL8, CYP1A1, CYP2E1, CYP7B1, DAND5, DDIT4, DDIT4L, DERL3, DKK1, DMBT1, DNAH12, DNAH3, DNASE1, DNASE1L2, DNMT3L, DOK3, DOK7, DPYSL4, DQX1, DST, DYNLT4, EFEMP2, EFNA3, EGF, EGFL8, EHD1, EHD3, EMC6, EME2, ENKD1, ENO2, ENTHD1, ENTPD1, EPN3, ERC2, ERVFRD-1, ESPN, ESRP2, EVI2B, FAM13C, FAM156A, FAM174B, FAM194C, FAM78B, FAT3, FBLN2, FBXO43, FLNB, FLNC, FMN2, FOSL1, FOXF1, FOXL1, FOXO6, FOXP3, FRMD5, FTCD, FUOM, FUT3, GAB2, GAB3, GALNT18, GALNT9, GALR2, GAREM2, GFI1, GIMAP8, GJB7, GJC2, GJD3, GLRX, GLT1D1, GNG13, GNRHR, GOLGA8A, GPR17, GPR171, GPR176, GPR55, GPSM3, GPT, GPX2, GRM1, GRM7, GTF2H2C_2, H1-1, HBEGF, HES5, HGFAC, HIVEP3, HKDC1, HMCN2, HOXA13, HRK, HSD11B1L, HSPA4L, HSPB2, HUS1B, ICOS, ID1, ID3, IGFALS, IGFN1, IGSF10, IGSF9B, IL11, IL1A, IL1RAPL1, IL7R, INAVA, INSIG2, INSL4, IRF7, IRS4, ISL1, ITGB3, ITIH2, ITK, JUN, KANTR, KCNC1, KCNG4, KCNJ13, KCNJ9, KCNK13, KCTD11, KHDC1, KIAA0319, KIAA1217, KIF26B, KIFC2, KIRREL3, KLC2, KLHL38, KLLN, KRT17, KRT80, KRT81, KRT86, KYNU, LAG3, LAT, LCP1, LIPI, LOXL2, LOXL4, LPIN3, LRRC3, LRRC61, LRRC66, LRRC7, LRRC70, LRRN2, LUM, LY96, LYPD1, LYRM9, MAB21L3, MAGEB2, MAGEC1, MAGIX, MAMDC4, MAP3K15, MAPK4, MARVELD3, MCC, MCIDAS, MFAP4, MLLT11, MMP16, MMP25, MMP8, MOG, MORC1, MPZ, MRGPRX4, MUC19, MUC20, MUC6, MUC7, MUS81, MVP, MXRA8, MYH1, MYH13, MYH2, MYH4, MYH8, MYO15A, MYO15B, MYO7B, MYOZ2, NDRG1, NKAIN2, NKAIN4, NME9, NOTUM, NOX4, NPEPL1, NPIPB9, NRCAM, NRGN, NUDT18, NUDT3, NUTM2A, OBSCN, OBSL1, OLFM1, OLIG1, OR6C1, OTUD7A, OVCA2, P4HA1, P4HA2, P4HTM, PADI1, PAK3, PAM16, PAPPA, PARD6A, PAWR, PBX4, PCDH1, PCDHA11, PCDHA2, PCDHA3, PCDHGA2, PCDHGB2, PCDHGB6, PDC, PDF, PDGFD, PDK1, PFKFB3, PFKP, PHLDA3, PHYHIP, PIK3R6, PIP5KL1, PITPNM3, PLA2G15, PLAAT2, PLAAT3, PLCXD2, PLEKHB1, PLEKHG4B, PLOD2, PLPP1, PLPP4, POMZP3, PPFIA4, PPP1R13L, PPP1R16A, PRAM1, PRDM7, PRELID2, PRELID3A, PRICKLE4, PRR22, PRSS53, PSG1, PSG4, PSG5, PSG9, PSTPIP1, PTPN6, PTPRN, PTPRN2, PTPRR, QPRT, RAB15, RAB43, RAD9B, RASGEF1A, RASGEF1B, RASSF7, RBBP8NL, RBM11, RBM20, RDH14, RELL2, RELT, RIBC2, RIMKLA, RNASEH2C, RNF122, RNF207, ROGDI, RORA, RP1L1, RPP21, RSPH4A, RUNX1, SAC3D1, SACK1F, SCART1, SCN11A, SEC61A2, SEPTIN1, SGK2, SH2D4B, SHE, SHROOM2, SIDT2, SIGLEC15, SIPA1, SKOR1, SLAMF7, SLAMF9, SLC12A1, SLC12A3, SLC16A3, SLC22A13, SLC22A14, SLC25A45, SLC27A6, SLC28A1, SLC29A2, SLC2A1, SLC2A11, SLC2A6, SLC30A2, SLC34A2, SLC38A1, SLC46A2, SLC4A10, SLC4A9, SLC8A1, SLCO2B1, SMAD6, SMIM10, SMPX, SNAI3, SOSTDC1, SOWAHD, SP140, SPATA2L, SPDYE5, SPIB, SPNS2, SPOCD1, SRPK3, SSBP2, STAG3, STAMBPL1, STBD1, STC1, STC2, STX19, SUSD2, SYCE1L, SYNE4, SYNPR, TAGLN, TAS1R1, TAS1R2, TBX2, TCAF2, TCN1, TDRD10, TEC, TECTB, TET1, TEX9, TFAP2E, TGFBI, THBS1, TIGD3, TLR4, TMC3, TMEM132B, TMEM139, TMEM184A, TMEM232, TMEM45A, TMEM89, TMOD4, TMSB4X, TNFRSF10C, TNFSF13, TPD52L1, TPGS1, TRDN, TRIM46, TRPA1, TSHR, TSNAXIP1, TSPO2, TSPYL4, TTC9B, TUBA3D, TUBA8, TXK, UBASH3B, UBE2U, UGT2B7, UNC13C, UNC5CL, UNC80, USH2A, USP6, VAMP5, VAV3, VIPR2, VLDLR, VPS37D, VPS9D1, VSIG8, WDR54, WDR72, WDR90, WNT1, WTIP, XKR9, ZFP28, ZFPM2, ZNF229, ZNF331, ZNF345, ZNF347, ZNF365, ZNF395, ZNF426, ZNF43, ZNF438, ZNF44, ZNF469, ZNF486, ZNF514, ZNF528, ZNF573, ZNF577, ZNF585A, ZNF585B, ZNF594, ZNF595, ZNF605, ZNF653, ZNF667, ZNF681, ZNF689, ZNF718, ZNF724, ZNF727, ZNF736, ZNF790, ZNF829, ZNF91, ZNF93, ZSCAN18
Column: 41467_2018_5966_MOESM5_ESM.xlsx-Up_SIRT6_1-1-Supplementary_Data_2_Transcriptional_profiling_of_MAPKi_in_BRAFV600E_melanoma_cells_Upregulated_genes_in_SIRT6_KO
Caption: (control), SIRT6.2–7, and SIRT6.1-1 cells in the absence or presence of MAPKi (Supplementary Data **3**)  Supplementary Data 2

Genes (662): ABCA2, ABHD17A, ACAN, ACHE, ACKR5, ACP4, ACTL10, ACY1, ADA2, ADAM12, ADAMTS1, ADAMTS14, ADAMTS5, ADCY3, ADRB2, AEBP1, AGAP5, AGAP6, AGMAT, AGRN, AGRP, AHRR, AIFM3, AKR7A3, ALDH1A3, ALDH3B1, ALPK3, ANGPTL8, ANKHD1-EIF4EBP3, ANKLE1, ANKMY1, ANKRD30BL, ANKRD9, ANKS1B, ANTKMT, AOC2, AOC3, APCDD1, ARAP3, ARC, ARHGAP4, ARHGAP45, ARHGAP8, ARMCX1, ARSJ, ARTN, ASS1, AXL, B4GALNT4, BAIAP2L2, BATF3, BCAN, BCAT1, BCL2A1, BCL2L15, BDNF, BEGAIN, BICDL1, BICRA, BMI1, C10orf143, C10orf95, C12orf71, C15orf62, C18orf32, C1QTNF12, C1QTNF6, C1S, C20orf202, CACNA1H, CACNB1, CALCA, CALCR, CAMK2B, CAPN15, CAPN9, CARD10, CASS4, CATSPERZ, CBLN1, CBY3, CCDC116, CCDC13, CCDC169, CCDC200, CCDC62, CCDC85B, CCDC89, CCN1, CCR10, CCR6, CD27, CDC42EP1, CDH15, CDH23, CDH24, CDH3, CDHR3, CDHR5, CDKL2, CDR2L, CECR2, CELSR1, CFAP100, CFAP119, CFAP161, CGAS, CHD5, CHRM5, CHRNA10, CHST5, CHST6, CHTF18, CIMAP1B, CIMAP1C, CKB, CKMT1B, CLDN11, CLDND2, CLEC11A, CLEC18B, CLEC3B, CMA1, CMTM1, CNIH2, CNPY1, CNTN2, CNTNAP1, COL13A1, COL19A1, COL25A1, COL26A1, COL4A4, COL9A2, COL9A3, COLQ, COMTD1, CORO2B, COXFA4L2, CPED1, CPNE7, CPO, CPT1B, CRABP2, CRACR2B, CRIP1, CRIP2, CRLF1, CROCC, CRTC1, CSF1R, CTRC, CTU1, CYP1B1, CYP26B1, CYP2C18, CYP2D7, D2HGDH, DAB1, DACT3, DAND5, DBNDD2, DDAH1, DDN, DDX39B, DECR2, DGKH, DHH, DISP3, DKK1, DLGAP3, DLL1, DLX1, DLX2, DLX4, DLX6, DNAAF1, DNAH11, DNAJC22, DNASE1L2, DNHD1, DNLZ, DRC12, DRD4, DUSP28, DUSP9, DYNLT2B, DYNLT4, DYRK1B, E4F1, EFCC1, ELFN1, ELMO3, EME2, EMILIN2, EN1, ENDOG, EPHA3, EPHA8, EPHX3, EPS8L2, ESRP2, ESRRB, EVA1B, F10, F12, FAAH, FAM171A1, FAM178B, FAM194C, FAM209B, FAM229A, FAT1, FBLL1, FBLN7, FBN1, FBXL15, FBXL16, FCGRT, FGFR1, FGFRL1, FHDC1, FJX1, FLRT1, FLYWCH1, FNDC7, FOSL1, FOXF1, FRAS1, FSCN1, FUT1, GAD1, GALR2, GARIN1B, GAS6, GATA6, GBGT1, GCM1, GDPD2, GFRA1, GGA1, GGN, GHRL, GLI1, GLIS2, GLTPD2, GPBAR1, GPC1, GPR135, GPR179, GPR45, GPX1, GPX2, GRIN2C, GRIN3B, GRTP1, GTF2H2C_2, GZMM, HAAO, HAGHL, HDAC10, HECTD2, HES4, HES5, HES7, HGFAC, HHIPL2, HLF, HMCN2, HMGA2, HOXA3, HOXA7, HOXC5, HSD11B1L, HTR7, HTRA1, HTRA3, ICAM5, ICOSLG, ID1, ID4, IER5L, IGDCC3, IGFALS, IGFBP2, IGSF9, IL11, IL12RB1, IL4I1, INKA1, IRF7, ITIH2, JAG2, JPH3, KCNC4, KCNG1, KCNIP2, KCNK4, KCNK6, KCNRG, KCNT1, KIAA1549, KIAA1755, KLF2, KLHL23, KLK13, KREMEN2, LDLRAD2, LDLRAD4, LGSN, LHX2, LILRB3, LIMD2, LOXL2, LOXL4, LPAR2, LPAR3, LPL, LRFN4, LRIT3, LRP3, LRP4, LRRC55, LRRC56, LRRN2, LSR, LTBP3, LTC4S, MAB21L3, MAMDC4, MAPK11, MAPK12, MAPK13, MAPK15, MATN4, MDK, MEF2B, MEIOC, METRN, MFAP2, MGLL, MMP17, MNMIP1, MOXD1, MPP3, MRC1, MRPL41, MSANTD1, MSS51, MST1R, MSTN, MTCL2, MTUS2, MUC1, MUC6, MYH15, MYO5C, MZF1, N4BP3, NAAA, NCAM1, NEB, NEIL1, NEK8, NFATC1, NICOL1, NINJ2, NKD1, NKD2, NKPD1, NKX2-2, NKX2-4, NLGN1, NLGN3, NMB, NME2, NME3, NME9, NNAT, NOTCH1, NOTCH3, NOXO1, NPB, NPEPL1, NPPC, NPR1, NPTX2, NPTXR, NPW, NRCAM, NRP2, NRROS, NRTN, NTN1, NTN3, NTN5, NTRK2, NUDT3, NUTM2D, NXPH4, OLFM2, OPLAH, OPRD1, OR2AE1, OVCA2, P4HTM, PABPC3, PABPN1, PAM16, PAPLN, PAQR4, PCBP4, PCDH7, PDE2A, PDE4A, PDE6C, PDF, PEAK3, PER2, PEX5L, PGGHG, PHF21B, PHLDA2, PIDD1, PIGQ, PILRA, PIWIL4, PKD1, PKMYT1, PLCB1, PLEC, PLEKHA4, PLIN4, PLLP, PLSCR3, PLXNB3, PLXND1, PNMA8B, POFUT4, POU3F2, PPL, PRAM1, PRDM6, PRELID1, PRELID3A, PROCR, PROZ, PRR22, PRR5L, PRR7, PRRT2, PRSS53, PSD, PTCD1, PTCH2, PTGDR2, PTPN6, PTPRCAP, PTPRD, PTPRS, PTRH1, PUSL1, PYGM, RAB5IF, RAP1GAP, RAPGEF3, RAPSN, RASGEF1C, RASL11A, RASL12, RBPJL, RDH14, RDH5, RELN, RET, REX1BD, RILP, RIN1, RINL, RNF151, RNF207, RNF223, RNF39, RP1L1, RPP21, RPS2, RPSA2, RRM2, RRP12, RSPH4A, RTN4RL1, RTN4RL2, RXFP3, S1PR5, SAA2, SACK1G, SALL4, SAXO4, SCARF2, SCART1, SCG2, SCN1B, SCO2, SCRG1, SCT, SDC1, SEMA4A, SEMA4G, SEPTIN3, SERHL2, SERPIND1, SERPINE1, SERTAD4, SEZ6, SFTPA2, SGK3, SH2D4A, SH3BP1, SHANK1, SHANK3, SHH, SHISAL1, SKOR1, SLAMF9, SLC13A4, SLC17A9, SLC22A1, SLC22A13, SLC22A14, SLC25A48, SLC26A1, SLC26A7, SLC27A3, SLC35G6, SLC4A11, SLC67A1, SLC6A13, SLCO1C1, SLIT1, SMAD6, SNAI1, SNAI3, SNORC, SNX20, SOCS2, SOWAHD, SOX15, SOX8, SPDEF, SPNS2, SPOCK1, SPOCK2, SPTBN2, SPTBN5, SRCIN1, SRPK3, SSBP4, SSUH2, ST8SIA5, ST8SIA6, STAC3, STK32C, STRC, STUB1, SUSD5, SYNDIG1L, SYNE3, SYNPO, SYT14, SYTL1, TAC4, TAS2R10, TAS2R3, TAS2R5, TBC1D30, TBXA2R, TBXAS1, TCIRG1, TEDC1, TEDC2, TELO2, TERT, TEX22, TEX29, TFR2, TGFB1, TGFB1I1, TGFB2, TGM1, TIMM23B, TLCD1, TLE4, TLL2, TM6SF2, TMC4, TMEM106A, TMEM132A, TMEM145, TMEM160, TMEM184A, TMEM240, TMEM38A, TMEM54, TMEM91, TMOD4, TMPRSS9, TNFRSF12A, TNFRSF13C, TNFSF13, TOGARAM2, TPRN, TRABD, TRAPPC5, TREX2, TRIM17, TRIM46, TRIM47, TRIM66, TRPM4, TSHR, TTC16, TTC9B, TTLL3, TTYH1, TUBA3D, TUBB2B, TWIST2, TYMP, UBA7, UCHL1, UFSP1, UGT8, UNC5A, UNC5C, UPK1A, USP50, VCAN, VILL, VSNL1, VWA7, VWCE, WDR90, WFIKKN1, WNT6, XKR5, YDJC, ZBTB20, ZC3H12B, ZDHHC14, ZDHHC22, ZFP92, ZFPM1, ZIC5, ZNF219, ZNF239, ZNF296, ZNF503, ZNF579, ZNF598, ZNF688, ZNF703, ZNF865
Column: 41467_2018_5966_MOESM5_ESM.xlsx-Up_SIRT6_2-7-Supplementary_Data_2_Transcriptional_profiling_of_MAPKi_in_BRAFV600E_melanoma_cells_Upregulated_genes_in_SIRT6_2-7_cells_vs_L-C-B_cells
Caption: (control), SIRT6.2–7, and SIRT6.1-1 cells in the absence or presence of MAPKi (Supplementary Data **3**)  Supplementary Data 2

Genes (19): AEBP1, CALCR, CDC42EP1, COL19A1, GPX1, ID4, IGFBP2, LPAR3, NFATC1, NINJ2, NLGN1, PABPC3, PLCB1, SLAMF9, SPOCK1, SYT14, TGFB1I1, TMEM106A, ZNF239
Column: 41467_2018_5966_MOESM5_ESM.xlsx-Potential_targets-Supplementary_Data_2_Transcriptional_profiling_of_MAPKi_in_BRAFV600E_melanoma_cells_Potential_Targets; 41467_2018_5966_MOESM5_ESM.xlsx-Potential_targets-Unnamed_2; 41467_2018_5966_MOESM5_ESM.xlsx-Potential_targets-Unnamed_6; 41467_2018_5966_MOESM5_ESM.xlsx-Potential_targets-Unnamed_10
Caption: (control), SIRT6.2–7, and SIRT6.1-1 cells in the absence or presence of MAPKi (Supplementary Data **3**)  Supplementary Data 2

Genes (140): ADCY9, APEX1, ARAF, ATF2, ATRX, AURKA, AURKB, AXL, BAP1, BARD1, BRAF, CARM1, CDK19, CDK4, CDK8, CHD1, CHD1L, CHD2, CHD3, CHD4, CHD5, CHD6, CHD7, CHD8, CHD9, CLOCK, CREBBP, DAXX, DNMT1, DNMT3A, DNMT3B, DNMT3L, DOT1L, EHMT1, EHMT2, EP300, EYA1, EYA2, EZH1, EZH2, FGFR2, FGR, HDAC1, HDAC10, HDAC11, HDAC3, HDAC4, HDAC5, HDAC6, HDAC7, HDAC8, HDAC9, HERC1, HERC2, HERC3, HERC4, HERC5, HIRA, JMJD1C, KAT2A, KAT2B, KDM1A, KDM2A, KDM2B, KDM3A, KDM4A, KDM4B, KDM4C, KDM4D, KDM5A, KDM5B, KDM5C, KDM5D, KDM6A, KDM6B, KMT2A, KMT2C, KMT2D, KMT2E, KMT5A, KMT5B, KMT5C, KSR1, MAP2K1, MAP2K2, MAP3K5, MAP3K8, MAP3K9, MAPK1, MAPK3, MLLT1, MLLT10, MLLT11, MLLT3, MLLT6, MOS, NSD1, OAS1, PARP1, PIN1, PPIC, PRDM1, PRDM13, PRDM14, PRDM16, PRDM2, PRDM5, PRDM9, PRKACA, PRMT5, PRMT6, PRMT7, PTEN, RAF1, RNF2, RNF20, RNF40, SETD1A, SETD1B, SETD2, SETDB1, SETDB2, SIRT1, SIRT2, SIRT6, SRC, SRCAP, SUV39H1, SUV39H2, TET1, TET2, TET3, TRRAP, UBE2A, UBE2B, UHRF1, UHRF2, USP11, USP18, USP22
Column: 41467_2018_5966_MOESM4_ESM.xlsx-sgRNAs-Unnamed_1
Caption: how SIRT6 participates in drug resistance, we performed transcriptomic (RNA-seq) analyses of L-C-B (control), SIRT6.**2**  Supplementary Data 1

Paper: PMC6109055
